Source: Rummagene, which extracts columns of genes from supplementary tables. Genes are given as human symbols even where the study used another organism, and not in the table's order.

Genes (5): LIPC, SHBG, CETP, ABCA1, LPL
Column: pone.0116915.s003.doc-0-Gene
Caption: melting point analysis on the Light Cycler 1.5 instrument (Roche Diagnostics GmbH, Mannheim, Germany) (**S1 Table**)  Genotyped single nucleotide polymorphisms (SNPs).(DOC)  Click here for additional data file

Paper: PMC4380117
